Gene lists read by software from the paper's tables and supplementary files (Rummagene). Names were converted to human gene symbols, whatever the organism studied; row order is not kept.

Genes (10): ABCG2, IL6R, KRT4, LRPPRC, NR0B1, RASSF9, SRSF3, TM4SF1, ZNF267, ZNF567
Column: 1476-4598-6-75.nxml--Gene_symbol
Caption: and name lists approved by HUGO (Human genome organization) Gene Nomenclature Committee (Table 1) [**2**]  Gene list up-regulated in SP cells compared to non-SP cellsAKR1C1; AKR1C2TM4SF1NR0B1LRPPRCSFRS3ABCG2Unidentified 1*KRT4ZNF567IL6RPAMCIZNF267

Paper: PMC2234429
